Paper: PMC12806144
Gene lists read by software from the paper's tables and supplementary files (Rummagene). Names were converted to human gene symbols, whatever the organism studied; row order is not kept.

Column: QUB2-13-e88.nxml-TABLE_1-Gene_name
Genes (20): ATP2B4, GRIN2D, NLGN2, FZD2, ADCY6, NF1, HPN, SLC6A1, NTF4, RIMS3, SHANK3, ADGRB1, NRXN2, SHANK1, GRP, APOE, ATXN1, MBD5, NRXN1, KCNQ1

Column: QUB2-13-e88.nxml-TABLE_2-Gene_name
Genes (20): RIMS4, ADORA1, GABRR1, TPH2, PCDH17, LRRC4, ADCY9, SOBP, GABRR2, GIPC1, DCHS1, FYN, AGT, CACNG2, GNG8, PAFAH1B1, GABBR2, HTR3B, DRD2, ADCY1

Column: QUB2-13-e88.nxml-TABLE_3-Unnamed_0
Genes (7): OR11H2, ERBB3, HYAL1, CEBPG, VDAC3, UBE2T, RNASE10

Column: QUB2-13-e88-s001.pdf-15-Unnamed_0
Genes (29): HTR1A, SLC6A1, SLC17A7, ASCL1, AGER, NEUROD2, CACNG8, JPH4, ATP2B4, MBD5, SIPA1L1, SYNGAP1, NRXN2, ADGRB1, NLGN2, ADCY6, EFNB3, SHANK3, ARHGEF25, NFATC4, GRP, SHANK1, HPN, NTF4, GRIA3, RARA, ATXN1, GRIN2B, CAMK2N1

Column: QUB2-13-e88-s001.pdf-16-Unnamed_0
Genes (29): KCNQ1, RIMS3, NRXN1, ATP1A2, PCDH17, GIPC1, CLN3, PPP3CB, CACNG2, BOC, ARFGEF2, B3GAT1, ABAT, NTNG1, MAP1S, ELFN1, ACTN1, APOE, NUMBL, BCAN, GATA3, GNG4, ADCY4, NF1, FZD2, GNG12, GNGT2, ENAH, SCT

Column: QUB2-13-e88-s001.pdf-17-JPH3
Genes (12): ARRB2, ATXN3, ABCA7, GRIN2D, CLSTN3, TNR, RIMS2, CACNG7, HTR1D, RAG1, BAIAP2, BDNF

Column: QUB2-13-e88-s001.pdf-18-Unnamed_0
Genes (23): FYN, ADGRB1, KCNK3, ADORA1, GNG8, STX3, JPH3, SLC17A7, PCDH17, LMO4, DCHS1, RAPH1, MECP2, ADAM23, GABRR1, EPHA3, ARHGAP35, CHRNA9, LRRC4, ADCY1, GNAQ, RIMS1, PAFAH1B1

Column: QUB2-13-e88-s001.pdf-19-Unnamed_0
Genes (24): JAG2, PTPRS, RIMS2, PPT1, KLF7, ADCY9, RIMS4, HOXA2, IL1B, DSCAM, TSHZ3, CACNG2, DCLK1, ADNP, ENAH, SLITRK3, SOBP, SHISA6, NTRK3, GABRR2, CDH6, GIPC1, NDRG1, ARRB2

Column: QUB2-13-e88-s001.pdf-20-Unnamed_0
Genes (24): JPH4, IGSF11, HTR3B, GRIK2, CASK, SLC17A6, DRD2, GRIK1, CDH23, PAK3, ARHGAP22, GRM1, TPH2, KCNJ15, CHN1, EFNB2, CDK5R1, PVALB, MAPK9, RPGRIP1L, CHD7, CTNNA2, KRAS, DTNBP1

Column: QUB2-13-e88-s001.pdf-21-Unnamed_0
Genes (6): POU4F2, ASAP1, TSC1, AGT, APBB1, GABBR2

Column: QUB2-13-e88-s001.pdf-22-Rank_in_Gene_Name
Genes (12): N4BP1, ZBTB45, NAE1, IFNAR1, KLHL22, DNMT3L, VRK2, MED15, PLOD2, SHANK1, B4GALT5, STX3
